Source: Rummagene, which extracts columns of genes from supplementary tables. Genes are given as human symbols even where the study used another organism, and not in the table's order.

Genes (24): CADM2, CHIC2, CYLC2, DCLK2, DIO2, DLGAP2, DUSP22, FAM174A, FSTL5, GABRG1, HS2ST1, IL6ST, JHY, KCNJ5, KLHL32, PCDH9, PRKG1, RHBDD1, RPLP2, SLC8A1, USP14, VRK2, ZNF488, ZNF589
Column: ddu581.nxml--Genes

Paper: PMC4381751
